Paper: PMC12239252
Source: Rummagene, which extracts columns of genes from supplementary tables. Genes are given as human symbols even where the study used another organism, and not in the table's order.

Column: 13075_2025_3606_MOESM16_ESM.xls-table_S2-Unnamed_6
Genes (137): AIF1, AQP3, AREG, ATM, BANK1, BCL11B, C1QA, C1QB, CAMK4, CCL5, CCR7, CD14, CD74, CD79A, CD79B, CD8A, CD8B, CFD, CLIC3, CMC1, CST3, CST7, CTSS, CTSW, CXCR3, CYBB, DUSP2, DUSP6, DUT, FABP5, FCGR3A, FCGR3B, FCN1, FGFBP2, FOXP1, FTL, FYB1, GBP5, GCA, GNG11, GNLY, GP9, GPR183, GZMA, GZMB, GZMH, GZMK, H2AC6, H2AZ1, H4C3, HBG2, HLA-DPA1, HLA-DPB1, HLA-DQA1, HLA-DQB1, HLA-DRA, HLA-DRB5, HMGB2, HMGN2, HOPX, IFI30, IFI44L, IFI6, IFIT1, IFIT2, IFIT3, IFITM1, IL2RB, IL32, IL6ST, IL7R, IRF7, ISG15, ITGB1, JCHAIN, KLRB1, KLRC1, KLRD1, KLRF1, KLRG1, LDHB, LEF1, LGALS1, LGALS2, LRRK2, LST1, LTB, LYAR, LYZ, MAF, MAFB, MAL, MNDA, MPEG1, MS4A1, MS4A7, MT2A, MX1, MYOM2, MZB1, NAMPT, NCOR2, NELL2, NKG7, NKTR, NOSIP, NRGN, NUCB2, PF4, PPBP, PRF1, PTTG1, RETN, RGS18, RPS12, S100A12, S100A8, S100A9, SARAF, SERINC5, SOD2, SPON2, STAT1, STMN1, TCF7, TCL1A, TNFAIP6, TNFRSF4, TRADD, TSC22D1, TUBA1B, TUBB1, TYMP, TYMS, VCAN, XCL1, XCL2

Column: 13075_2025_3606_MOESM16_ESM.xls-table_S3-Unnamed_6
Genes (2092): A1BG, AAK1, AAMP, ABCA1, ABCE1, ABHD14B, ABHD15, ABHD2, ABI3, ABRACL, ABTB1, ACAA1, ACADVL, ACAP2, ACO2, ACOX1, ACP1, ACP2, ACSL1, ACSL4, ACTB, ACTG1, ACTN1, ACTR2, ADA, ADA2, ADAM10, ADAM15, ADAM19, ADAM28, ADAM8, ADAP2, ADAR, ADD3, ADGRE2, ADGRE5, ADI1, ADISSP, ADK, ADRM1, AFF3, AGFG1, AGO4, AGPAT3, AGTPBP1, AGTRAP, AHCY, AHNAK, AHR, AIF1, AIP, AK2, AKAP13, AKAP9, AKNA, AKR1A1, AKR1B1, AKR7A2, ALCAM, ALDH16A1, ALDH2, ALDOA, ALKBH7, ALOX5AP, ALPK1, AMPD2, ANAPC11, ANAPC5, ANKRD22, ANP32A, ANP32B, ANPEP, ANXA1, ANXA2, ANXA5, ANXA6, AP1M1, AP1S2, AP2A1, AP2M1, AP2S1, APAF1, APEX1, APH1B, APIP, APLP2, APOBEC3A, APOBEC3C, APOBEC3G, APOBR, APOL6, APP, APPL1, APRT, AQP9, AREG, ARF3, ARF5, ARF6, ARGLU1, ARHGAP26, ARHGAP4, ARHGAP5, ARHGDIB, ARHGEF1, ARL4A, ARL4C, ARL5A, ARL6IP4, ARL6IP5, ARMH1, ARPC2, ARPC3, ARPC5, ARRB1, ARRDC1, ARRDC2, ASAH1, ASAP1, ASCC3, ASGR1, ASH1L, ASPSCR1, ATG101, ATG3, ATOX1, ATP11B, ATP13A3, ATP1A1, ATP1B3, ATP2A3, ATP5F1A, ATP5F1B, ATP5F1C, ATP5F1D, ATP5F1E, ATP5IF1, ATP5MC1, ATP5MC2, ATP5MC3, ATP5ME, ATP5MF, ATP5MG, ATP5MJ, ATP5MK, ATP5PB, ATP5PD, ATP5PF, ATP5PO, ATP6V0A1, ATP6V0C, ATP6V1A, ATP6V1B2, ATP6V1F, ATRAID, ATXN1, ATXN10, AUP1, B4GALT1, B4GALT5, BACC1, BACH1, BAG1, BANF1, BASP1, BATF3, BAX, BAZ1A, BAZ2B, BCAP31, BCL11A, BCL2A1, BCL3, BCL6, BEX4, BFAR, BHLHE40, BID, BIN1, BIN2, BLNK, BLOC1S1, BLTP1, BLVRA, BNIP2, BNIP3L, BOD1L1, BRI3BP, BRK1, BST1, BST2, BTBD1, BTF3, BTF3L4, BTG1, BTK, BUB3, BUD23, BZW2, C11orf21, C12orf57, C12orf75, C19orf38, C19orf53, C1GALT1, C1QA, C1QB, C1QBP, C1orf162, C1orf174, C22orf39, C3AR1, C9orf78, CAB39, CACUL1, CACYBP, CALHM2, CALHM6, CALM1, CALM2, CALM3, CALR, CAMK1, CAMK2D, CAMTA1, CANX, CAP1, CAPG, CAPN2, CAPNS1, CAPZA1, CAPZB, CARD11, CARD9, CASP1, CASP4, CASP5, CAST, CAT, CBFA2T3, CBR1, CBX6, CCAR1, CCDC107, CCDC112, CCDC12, CCDC124, CCDC186, CCDC50, CCDC57, CCDC6, CCDC85B, CCDC88A, CCDC88B, CCDC88C, CCNI, CCNL1, CCNY, CCPG1, CCR1, CCR2, CCS, CCT2, CCT3, CCT4, CCT5, CCT6A, CCT7, CCT8, CD14, CD151, CD163, CD164, CD1C, CD1D, CD2AP, CD300A, CD300C, CD300E, CD300LF, CD33, CD36, CD37, CD4, CD44, CD46, CD47, CD48, CD52, CD55, CD68, CD74, CD79B, CD81, CD83, CD86, CD93, CD99, CDA, CDC37, CDC42EP3, CDC42SE2, CDH23, CDK2AP1, CDK2AP2, CDKN1A, CDKN1C, CDYL, CEBPB, CEBPD, CELF2, CENPX, CEP63, CERT1, CES1, CFD, CFL1, CFLAR, CFP, CHCHD10, CHCHD2, CHCHD7, CHLSN, CHST11, CHST2, CIAO2A, CIAO2B, CIB1, CIITA, CIRBP, CIRSR, CISD3, CKAP4, CKB, CKLF, CKS1B, CLEC10A, CLEC12A, CLEC4A, CLEC4C, CLEC4E, CLIC1, CLIC3, CLIP4, CLNS1A, CLTA, CLTB, CLTC, CLU, CMC2, CMIP, CMPK1, CMTM7, CNDP2, CNIH4, CNP, CNPPD1, COA3, COBLL1, COMMD6, COMMD8, COMMD9, COMT, COPE, COPS6, COPS9, COQ2, CORO1A, CORO1B, COTL1, COX14, COX16, COX20, COX4I1, COX5A, COX5B, COX6A1, COX6B1, COX6C, COX7A2, COX7A2L, COX7B, COX7C, COX8A, COXFA4, CPD, CPEB4, CPPED1, CPQ, CPVL, CR1, CREB3L2, CREB5, CREBBP, CREBRF, CRIP1, CRISPLD2, CRTAP, CRYBG1, CRYL1, CSF1R, CSF2RB, CSF3R, CSK, CST3, CSTA, CSTB, CTBS, CTNNBL1, CTNND1, CTSA, CTSC, CTSD, CTSH, CTSL, CUL1, CUTA, CUX1, CX3CR1, CXCL16, CXCR3, CXXC5, CYB561A3, CYB561D2, CYB5R4, CYBB, CYBC1, CYC1, CYCS, CYLD, CYP1B1, CYRIA, CYTIP, DAB2, DAD1, DAPK1, DAPP1, DAZAP2, DBI, DCK, DCPS, DCTPP1, DCXR, DDIT4, DDOST, DDX17, DDX18, DDX24, DDX39A, DDX3X, DDX5, DDX60L, DELE1, DERL3, DGLUCY, DGUOK, DHRS4, DHRS4L2, DICER1, DMXL1, DMXL2, DNAJB11, DNAJC1, DNAJC15, DNAJC19, DNAJC4, DNASE1L3, DNASE2, DNMT1, DNPEP, DNPH1, DOCK10, DOK2, DOK3, DPEP2, DPM3, DPP7, DPYD, DPYSL2, DRAM2, DRAP1, DSE, DSTN, DTX3L, DUSP1, DUSP2, DUSP23, DUSP5, DUSP6, DUT, DYNC1LI2, DYNLL1, DYSF, EAF2, ECH1, ECHDC1, ECHS1, ECI2, ECPAS, EDEM3, EDF1, EEA1, EEF1A1, EEF1B2, EEF1D, EEF1G, EEF2, EFHD2, EGR1, EHD1, EID1, EIF2A, EIF2AK4, EIF2S3, EIF3A, EIF3D, EIF3E, EIF3F, EIF3G, EIF3H, EIF3I, EIF3J, EIF3K, EIF3L, EIF3M, EIF4A1, EIF4A2, EIF4A3, EIF4B, EIF4E2, EIF4E3, EIF4EBP1, EIF4G3, EIF5A, EIF5B, EIF6, ELAVL1, ELOB, ELOC, ELOVL1, ELOVL5, EMB, EMC7, EMD, EMILIN2, EMP1, EMP3, ENO1, ENOPH1, ENTPD1, ENY2, EP300, EPB41, EPB41L3, EPHB1, EPN1, EPS8, ERCC1, ERGIC2, ERGIC3, ERH, ERICH1, ERN1, ERO1A, ERP29, ESD, ETFA, EVI2A, EVI2B, EVL, EXOSC1, EZR, F13A1, FAAP20, FABP5, FADS1, FAM107B, FAM110A, FAM111A, FAM117B, FAM120A, FAM162A, FAM32A, FAM50A, FAM89B, FAM8A1, FAR1, FAU, FBL, FBP1, FBXL5, FCER1A, FCER1G, FCGR1A, FCGR2A, FCGR2B, FCGR3A, FCGR3B, FCGRT, FCHSD2, FDFT1, FDX1, FES, FEZ2, FFAR2, FGD2, FGFR1OP2, FGR, FIBP, FIS1, FKBP1A, FKBP2, FKBP3, FKBP5, FLII, FLNA, FLNB, FLOT1, FLOT2, FLT3, FMC1, FMNL2, FNDC3B, FNIP2, FOLR3, FOS, FOSL2, FOXN3, FOXO3, FOXP1, FPR1, FPR2, FRAT2, FTH1, FTL, FUNDC2, FUOM, FXYD5, FYB1, FZD2, G3BP1, GABARAP, GABARAPL2, GADD45B, GADD45GIP1, GAPDH, GAPT, GAS6, GAS7, GASK1B, GATAD2B, GBP1, GBP2, GBP5, GCA, GCH1, GDI2, GGA2, GGCT, GIMAP7, GIMAP8, GK, GLIPR1, GLIPR2, GLOD4, GLRX, GLT1D1, GLUD1, GM2A, GMFG, GNA15, GNAQ, GNAS, GNB2, GNG5, GNG7, GNGT2, GPBAR1, GPBP1, GPCPD1, GPI, GPR183, GPRIN3, GPX4, GPX7, GRAMD1B, GRHPR, GRK2, GRK3, GRN, GRSF1, GSN, GSPT1, GSR, GSTK1, GSTP1, GTF2I, GTF3A, GTF3C6, GTPBP4, GUK1, GUSB, GZMB, H1-10, H1-3, H1-4, H2AC6, H2AZ1, H3-3A, H3-3B, H4C3, HADHA, HAGH, HAPSTR1, HAVCR2, HAX1, HBEGF, HCK, HCST, HDAC3, HDAC9, HDHD5, HEBP2, HELZ, HERPUD1, HES4, HEXB, HIF1A, HIGD1A, HIGD2A, HINT1, HINT2, HIPK1, HIPK2, HK1, HK3, HLA-B, HLA-C, HLA-DMA, HLA-DMB, HLA-DOA, HLA-DPA1, HLA-DPB1, HLA-DQA1, HLA-DQB1, HLA-DRA, HLA-DRB1, HLA-DRB5, HLA-F, HMGA1, HMGB1, HMGB2, HMGN1, HMGN2, HMGN3, HMOX1, HNRNPA0, HNRNPA1, HNRNPA2B1, HNRNPA3, HNRNPAB, HNRNPDL, HNRNPF, HNRNPR, HNRNPUL1, HPF1, HPRT1, HSBP1, HSD17B10, HSD17B11, HSP90AA1, HSP90AB1, HSP90B1, HSPA5, HSPA6, HSPA8, HSPA9, HSPB1, HSPD1, HSPE1, HSPH1, HVCN1, HYCC1, HYCC2, HYOU1, ICAM2, ICAM3, ID2, IDH2, IDH3A, IDH3G, IER2, IER3, IER5, IFI16, IFI30, IFI44, IFI44L, IFI6, IFIT1, IFIT3, IFITM1, IFITM2, IFITM3, IFNAR1, IGF2R, IGFBP7, IGFLR1, IGSF6, IKZF1, IL10RA, IL13RA1, IL17RA, IL18, IL1B, IL1RN, IL2RG, IL3RA, IL4R, IL6R, IL6ST, ILF2, ILF3, IMP3, IMP4, IMPDH2, ING4, INSIG1, INTS11, INTS6, IPO7, IQGAP1, IRAG2, IRAK3, IRF1, IRF2, IRF2BP2, IRF4, IRF5, IRF7, IRF8, IRS2, ISCU, ISG15, ITGA4, ITGAL, ITGAM, ITGB1, ITGB2, ITGB7, ITM2B, ITM2C, ITPA, ITPR1, IVD, IVNS1ABP, JAK3, JAML, JARID2, JCHAIN, JMJD1C, JPT1, JUN, JUNB, JUND, KCNE3, KCNK6, KCTD12, KCTD5, KDELR1, KDELR2, KDM1B, KDM6B, KDM7A, KIAA0232, KIF1B, KLF10, KLF11, KLF2, KLF3, KLF4, KLF6, KLF9, KPNB1, KRAS, KRT10, KRTCAP2, KTN1, KXD1, LAGE3, LAIR1, LAMP2, LAMP5, LAMTOR1, LAMTOR2, LAMTOR4, LAP3, LARS1, LASP1, LAT2, LBR, LCP1, LDHA, LDHB, LEPROTL1, LFNG, LGALS1, LGALS2, LGALS3, LGALS8, LGALS9, LGMN, LILRA1, LILRA4, LILRA5, LILRB1, LILRB2, LILRB3, LILRB4, LIMD1, LIMD2, LIME1, LIMK2, LIPA, LITAF, LMAN1, LMNA, LMNB1, LMO2, LNPEP, LPAR6, LPCAT2, LPGAT1, LPXN, LRMDA, LRP10, LRRC25, LRRC26, LRRC41, LRRK2, LSM1, LSM10, LSM2, LSM4, LSM5, LSM6, LSM7, LSM8, LSP1, LST1, LTAP1, LTB, LY6E, LY86, LYL1, LYN, LYRM2, LYST, LYZ, M6PR, MACROH2A1, MAD1L1, MAD2L2, MAFB, MAGED2, MAGOH, MALT1, MAN2B1, MANF, MAP1A, MAP2K6, MAP3K2, MAP3K20, MAP3K7CL, MAP3K8, MAP4, MAP4K1, MAP4K4, MAPK1, MAPK14, MAPKAPK2, MAPKAPK3, MARCKSL1, MARK3, MAT2A, MBD2, MBD4, MBOAT7, MCEMP1, MCL1, MCOLN1, MCOLN2, MCRIP1, MCRIP2, MCTP2, MCUB, MCUR1, MDFIC, MDH1, MDH2, MDM4, MDN1, MEA1, MEAF6, MED10, MEF2C, MEGF9, METRNL, METTL26, METTL5, METTL9, MFSD12, MGAT4A, MGST1, MGST2, MGST3, MICOS10, MICOS13, MIEN1, MIF, MIF4GD, MIIP, MIS18BP1, MLEC, MLX, MMP24OS, MNDA, MOB1B, MOSPD2, MPC1, MPEG1, MPG, MRPL11, MRPL13, MRPL15, MRPL16, MRPL18, MRPL19, MRPL21, MRPL22, MRPL23, MRPL24, MRPL27, MRPL3, MRPL33, MRPL34, MRPL36, MRPL37, MRPL4, MRPL40, MRPL41, MRPL43, MRPL51, MRPL52, MRPL54, MRPL55, MRPL57, MRPL58, MRPL9, MRPS12, MRPS15, MRPS18B, MRPS18C, MRPS21, MRPS23, MRPS24, MRPS26, MRPS28, MRPS33, MRPS34, MRPS35, MRPS5, MRPS7, MS4A4A, MS4A6A, MS4A7, MSL1, MSN, MSR1, MSRB1, MT-CO1, MT-CO2, MT-ND1, MT-ND2, MT-ND4, MT-ND4L, MT-ND5, MT-ND6, MT2A, MTDH, MTLN, MTMR11, MTMR14, MTMR6, MTPN, MTREX, MTSS1, MX1, MXD1, MYADM, MYBL2, MYD88, MYDGF, MYG1, MYH9, MYL12A, MYL12B, MYL6, MYO1F, MYO1G, MYOF, MZB1, MZT2A, N4BP1, N4BP2, N4BP2L1, N4BP2L2, NAA20, NAA38, NAAA, NABP1, NACA, NAGA, NAIP, NAMPT, NANS, NAP1L1, NAPRT, NAPSA, NAXE, NBDY, NBN, NBPF14, NCBP2AS2, NCF1, NCF2, NCF4, NCOA1, NCOA4, NDFIP1, NDRG1, NDRG2, NDUFA1, NDUFA10, NDUFA12, NDUFA13, NDUFA5, NDUFA6, NDUFA8, NDUFAB1, NDUFAF3, NDUFAF8, NDUFB1, NDUFB10, NDUFB11, NDUFB2, NDUFB4, NDUFB5, NDUFB7, NDUFB8, NDUFB9, NDUFC1, NDUFS3, NDUFS4, NDUFS5, NDUFS6, NDUFS7, NDUFS8, NDUFV1, NDUFV2, NDUFV3, NECAP2, NEDD9, NELFCD, NENF, NEURL1, NFAM1, NFATC2IP, NFE2, NFE2L2, NFIL3, NFKBIA, NFKBIZ, NGLY1, NHERF1, NHP2, NHSL2, NIBAN1, NIBAN3, NIN, NINJ1, NIPBL, NIPSNAP2, NIPSNAP3A, NME1, NME2, NME3, NME4, NOL7, NONO, NOP53, NOP58, NOPCHAP1, NPC1, NPC2, NPM1, NR4A1, NR4A2, NRBF2, NRGN, NRROS, NSA2, NSD3, NT5C, NT5C2, NUBP1, NUCB2, NUCKS1, NUCLEOLIN, NUDC, NUDT1, NUDT16, NUDT22, NUMB, NUP210, NUP214, NUP50, NUP58, NUTF2, NXT1, OAS1, OAZ1, OCIAD2, OFD1, OGDH, OGFRL1, OGT, OLA1, OPN3, OSBPL8, OST4, OSTC, OTUB1, OTULINL, OXA1L, PA2G4, PABPC1, PABPC4, PACSIN1, PADI4, PAG1, PAIP1, PARK7, PARP1, PARP10, PARP14, PARP8, PARP9, PARVB, PARVG, PAXX, PCBD1, PCBP2, PCGF5, PDCD4, PDCD5, PDCL3, PDIA3, PDIA4, PDIA6, PDK4, PDLIM5, PDP1, PEA15, PEBP1, PECAM1, PELI1, PFDN1, PFDN2, PFDN5, PFKL, PFKP, PFN1, PGD, PGK1, PGLS, PHACTR1, PHACTR2, PHB1, PHB2, PHC2, PHEX, PHF14, PHF19, PHF20L1, PHF21A, PHF6, PHPT1, PHTF2, PHYKPL, PIAS1, PICALM, PID1, PIEZO1, PIH1D1, PILRA, PIN1, PIN4, PIP4P2, PJA2, PKM, PKN1, PKN2, PLAAT3, PLAC8, PLAGL2, PLBD1, PLCG2, PLD3, PLD4, PLEKHJ1, PLIN2, PLP2, PLSCR1, PLXDC2, PLXNB2, PLXNC1, PMEPA1, PMVK, PNRC1, PNRC2, POLB, POLD4, POLE4, POLR1D, POLR2E, POLR2I, POLR2K, POLR2L, POMP, POU2F2, PPA1, PPBP, PPCDC, PPDPF, PPIA, PPIB, PPM1G, PPM1K, PPP1CA, PPP1R12A, PPP1R14B, PPP1R18, PPP1R2, PPP1R7, PPP2R1A, PPP3CA, PRCP, PRDX1, PRDX2, PRDX3, PRDX4, PRDX6, PRELID1, PRKACB, PRKAR1A, PRKCB, PRKDC, PRMT1, PRMT2, PRPF19, PRXL2A, PSAP, PSMA4, PSMA5, PSMA6, PSMA7, PSMB1, PSMB10, PSMB2, PSMB6, PSMB8, PSMB9, PSMC2, PSMC3, PSMC4, PSMC5, PSMD14, PSMD2, PSMD3, PSMD7, PSMD8, PSME2, PSMF1, PSMG2, PSTPIP1, PTAFR, PTBP3, PTCRA, PTEN, PTGER4, PTGES3, PTMA, PTMS, PTP4A2, PTPMT1, PTPN12, PTPN18, PTPN6, PTPRC, PTPRE, PTPRS, PTRHD1, PUF60, PXN, PYCARD, PYGL, PYURF, QKI, QPCT, QSOX1, R3HDM4, RAB10, RAB11B, RAB11FIP1, RAB13, RAB24, RAB27A, RAB29, RAB3D, RAB5IF, RAB8A, RAB8B, RABGAP1L, RABGGTB, RACK1, RAD23A, RAF1, RALA, RALB, RALY, RAN, RANBP1, RAP1B, RAP1GDS1, RARA, RASAL3, RASGEF1B, RASGRP2, RASSF2, RASSF3, RASSF4, RB1CC1, RBBP4, RBBP7, RBBP8, RBIS, RBM23, RBM3, RBM42, RBM47, RBM5, RBMS1, RBMX, RBP7, RBPJ, RBX1, RCC2, RCN2, RECQL, REEP5, RELT, REPIN1, RERE, RESF1, RETN, REX1BD, RFK, RFTN1, RGS10, RGS18, RGS19, RGS2, RHEX, RHOA, RHOB, RHOC, RHOF, RHOG, RHOQ, RICTOR, RIN3, RIPOR2, RIT1, RNASE2, RNASE6, RNASEH1, RNASEH2B, RNASEH2C, RNASEK, RNASET2, RNF149, RNF187, RNF19B, RNF213, RNF24, RNF5, RNF7, RNH1, RNPEP, RNPS1, ROCK1, ROGDI, RPA3, RPL10, RPL10A, RPL11, RPL12, RPL13, RPL13A, RPL14, RPL15, RPL17, RPL18, RPL18A, RPL19, RPL21, RPL22, RPL22L1, RPL23, RPL23A, RPL24, RPL26, RPL27, RPL27A, RPL28, RPL29, RPL3, RPL30, RPL31, RPL32, RPL34, RPL35, RPL35A, RPL36, RPL36A, RPL36AL, RPL37, RPL37A, RPL38, RPL39, RPL4, RPL41, RPL5, RPL6, RPL7, RPL7A, RPL7L1, RPL8, RPL9, RPLP0, RPLP1, RPLP2, RPN2, RPS10, RPS11, RPS12, RPS13, RPS14, RPS15, RPS15A, RPS16, RPS18, RPS19, RPS2, RPS20, RPS21, RPS23, RPS24, RPS25, RPS26, RPS27, RPS27A, RPS27L, RPS28, RPS29, RPS3, RPS3A, RPS4X, RPS4Y1, RPS5, RPS6, RPS6KA4, RPS7, RPS8, RPS9, RPSA, RRAS, RRBP1, RRP1B, RRP7A, RSL1D1, RSL24D1, RTCB, RTF2, RTN1, RTN3, RTRAF, RUBCN, RUBCNL, RUFY3, RUNX2, RUNX3, RWDD1, S100A10, S100A11, S100A12, S100A4, S100A8, S100A9, S100P, SAMD4A, SAMD9L, SAMHD1, SAMM50, SAP18, SARAF, SAT1, SBNO2, SCAF11, SCAMP3, SCAMP5, SCARB2, SCIMP, SCN9A, SCP2, SCT, SDAD1, SDCBP, SDF2L1, SDHB, SDHD, SEC11A, SEC11C, SEC13, SEC14L1, SEC22B, SEC61B, SEC61G, SEC62, SEH1L, SEL1L3, SELENOF, SELENOH, SELENOK, SELENOS, SELENOT, SELENOW, SELL, SELPLG, SEM1, SEMA4D, SEPTIN1, SEPTIN6, SEPTIN9, SERBP1, SERF2, SERP1, SERPINA1, SERPINB1, SERPINB9, SERPINF1, SET, SETX, SF3B1, SFMBT2, SFPQ, SFT2D2, SGK1, SGPP1, SH2B3, SH2D3C, SH3BGRL, SH3BGRL3, SH3BP1, SH3BP2, SH3GLB1, SH3KBP1, SH3TC1, SHD, SHKBP1, SIDT2, SIGLEC10, SINHCAF, SIRPA, SIT1, SIVA1, SKAP2, SLA, SLAMF7, SLC12A6, SLC1A5, SLC20A1, SLC24A4, SLC25A11, SLC25A3, SLC25A37, SLC25A39, SLC25A5, SLC25A6, SLC2A1, SLC2A3, SLC2A6, SLC31A2, SLC35H1, SLC38A1, SLC38A2, SLC39A1, SLC39A10, SLC39A6, SLC66A3, SLC6A6, SLC71A2, SLC75A1, SLC7A5, SLC7A7, SLC8A1, SLCO3A1, SLFN5, SLIRP, SLK, SMAP2, SMARCB1, SMC6, SMCHD1, SMCO4, SMDT1, SMIM26, SMIM5, SMPD3, SMPDL3A, SNAP29, SNAPC3, SNAPIN, SND1, SNN, SNRK, SNRNP25, SNRPA, SNRPB, SNRPB2, SNRPC, SNRPD1, SNRPD2, SNRPD3, SNRPE, SNRPF, SNRPG, SNRPN, SNU13, SNX10, SNX17, SNX18, SNX2, SNX5, SNX9, SOD1, SOD2, SORL1, SOS2, SOX4, SPAG9, SPCS1, SPI1, SPIB, SPINT2, SPN, SPOPL, SRGN, SRI, SRM, SRP14, SRP72, SRP9, SRPRA, SRRM1, SRSF2, SRSF3, SRSF5, SRSF7, SRSF8, SSB, SSBP1, SSBP4, SSNA1, SSR2, SSR3, SSR4, ST13, ST14, ST3GAL5, ST6GAL1, ST6GALNAC4, STAB1, STARD7, STAT1, STAT3, STEAP4, STK10, STK11IP, STK17B, STK4, STK40, STMN1, STMP1, STOML2, STRAP, STX11, STX3, STXBP2, SUB1, SUGT1, SULF2, SUMF1, SUMF2, SUMO1, SUMO2, SUPT4H1, SUPT5H, SUSD1, SVIP, SWAP70, SYNCRIP, SYNGR2, SYTL1, TADA3, TAF10, TAF7, TAGAP, TAGLN2, TALDO1, TANK, TAP1, TAPBP, TATDN3, TBC1D10C, TBC1D8, TBC1D9B, TBCA, TBCB, TBL1X, TBXAS1, TCEA1, TCEAL4, TCF4, TCF7L2, TCIRG1, TCL1A, TECR, TENT4B, TENT5A, TES, TESC, TET2, TET3, TEX264, TFEC, TFRC, TGFBI, TGFBR2, THEMIS2, THOC7, TIMM13, TIMM8B, TIMP1, TIMP2, TKT, TLE5, TLR1, TLR2, TLR4, TLR7, TLR8, TMA7, TMC6, TMED10, TMED3, TMED9, TMEM109, TMEM11, TMEM123, TMEM131L, TMEM134, TMEM141, TMEM147, TMEM14B, TMEM14C, TMEM154, TMEM160, TMEM170B, TMEM175, TMEM176A, TMEM176B, TMEM179B, TMEM230, TMEM256, TMEM258, TMEM8B, TMEM9B, TMPO, TMSB10, TMSB4X, TMT1A, TMX2, TMX4, TNF, TNFAIP2, TNFAIP3, TNFAIP6, TNFRSF14, TNFRSF1A, TNFRSF1B, TNFRSF21, TNFRSF8, TNFSF10, TNFSF13, TNFSF13B, TNIP1, TNNI2, TOMM20, TOMM22, TOMM40, TOMM5, TOMM7, TP53, TP53I13, TPI1, TPM2, TPM4, TPMT, TPPP3, TPT1, TRA2B, TRADD, TRAF4, TRAM1, TRAPPC2L, TRAPPC5, TRAPPC6A, TREM1, TRIAP1, TRIM14, TRIM25, TRIM56, TRIM8, TRIR, TRMT112, TSC22D3, TSPAN13, TSPAN14, TSPAN3, TSPAN32, TSPO, TTC3, TTC7A, TTYH3, TUBA1A, TUBA1B, TUBB, TUBB6, TUFM, TUT4, TUT7, TXN, TXN2, TYROBP, UBA2, UBA52, UBALD2, UBB, UBC, UBE2A, UBE2B, UBE2D1, UBE2D2, UBE2D3, UBE2E2, UBE2E3, UBE2I, UBE2N, UBE2W, UBL7, UBN1, UBR2, UBR4, UBXN1, UCHL3, UCP2, UFC1, UFD1, UGCG, UHMK1, UNC119, UNC93B1, UQCC2, UQCR10, UQCRB, UQCRC1, UQCRC2, UQCRFS1, UQCRH, UQCRQ, UROS, USP10, USP11, USP15, USP25, USP3, USP34, UTRN, UVRAG, UXT, VAMP5, VAMP8, VAPA, VCAN, VCP, VDAC1, VDAC2, VDAC3, VEGFB, VIM, VMA22, VMP1, VNN2, VPS28, VPS29, VPS35, VPS36, VSIR, WARS1, WASF2, WASHC1, WASHC3, WASHC4, WDFY3, WDFY4, WDR1, WDR11, WDR26, WDR83OS, WIPF1, WSB1, XBP1, XPNPEP1, XPO6, XRCC6, XRN1, XRN2, YBX1, YBX3, YIF1A, YIF1B, YPEL2, YPEL3, YWHAE, YWHAH, YWHAQ, ZBED11, ZBTB7A, ZDHHC1, ZDHHC17, ZDHHC20, ZDHHC4, ZFAND5, ZFAT, ZFP36, ZFP36L1, ZFP36L2, ZFYVE16, ZNF207, ZNF22, ZNF292, ZNF385A, ZNF428, ZNF467, ZNF511, ZNF593, ZNF703, ZNF706, ZNFX1, ZSWIM7

Column: 13075_2025_3606_MOESM16_ESM.xls-table_S4-Tbale_S4_Hub_genes_in_green
Genes (144): ABHD13, ACAP2, ACSL1, ACSL3, ARFIP1, ATP11A, ATP6V1A, B3GNT2, BACH1, BAZ2B, BRCA1, BROX, BTBD7, CAB39, CACUL1, CAPZA2, CHUK, COQ10B, CREB1, CREB5, CREBRF, CRNKL1, CTBS, DACH1, DCAF10, DCP2, DCTN4, DCUN1D1, DMXL2, DRAM1, EDEM3, EGLN1, EXOC6, FAM217B, FAR1, FBXO30, FBXO33, FCHO2, FHIP2A, FNDC3B, GBE1, GCA, GK3, GPR160, HAPSTR1, HIGD1A, HIPK3, HMGCR, IFNGR2, INTS6, IPMK, KDM5B, KDM7A, KIF5B, KRAS, LCOR, LIG4, LIN54, LMTK2, LPCAT2, LYST, MAP3K2, MAP4K4, MCTP1, MED13, MEFV, MKLN1, MTMR6, NAB1, NABP1, NUP58, ORC4, OSBPL8, OSER1, OTUD1, PAFAH1B2, PCMTD1, PHF20L1, PIGX, PIP4P2, POU2F1, PPM1B, PPP3CA, PTEN, PTGS2, QKI, QPCT, RAB18, RAB21, RAB2A, RAB31, RB1CC1, RBMS1, RBPJ, RFX3, RIC1, RIT1, RMI1, RNF145, RO60, RRM2B, RTN3, RYBP, SAMTOR, SAP30L, SEL1L, SELENOT, SEMA3C, SGTB, SHOC2, SIAH1, SLMAP, SNX10, SNX13, SOD2, SPAST, SPTLC1, STAM2, STEAP4, STK3, STRN, STX6, SULT1B1, TANK, TAOK1, TET3, THAP5, TMEM167B, TMEM33, TRPM6, UBASH3B, UBE2D1, UBE2D3, UBE2W, USP3, USP32, VCPKMT, WDFY3, YIPF4, YTHDF3, ZBED11, ZDHHC17, ZFYVE16, ZYG11B

Column: 13075_2025_3606_MOESM16_ESM.xls-table_S7-Unnamed_6
Genes (119): AIF1, AQP3, ATM, BANK1, BCL11B, BIRC3, C1QA, C1QB, CAMK4, CAVIN2, CCL4, CCL5, CCR7, CD14, CD74, CD79A, CD8A, CD8B, CLIC3, CST3, CST7, CTLA4, CTSS, DDX17, DUSP2, DUT, FCER1G, FCGR3A, FCN1, FGFBP2, FOXP3, FTL, GNG11, GNLY, GPR183, GZMA, GZMB, GZMH, GZMK, H2AC6, H2AZ1, H4C3, HBG2, HLA-DPB1, HLA-DQA1, HLA-DQB1, HLA-DRA, HMGB2, HMGN2, IFITM3, IKZF2, IL2RA, IL6ST, IL7R, INPP4B, JCHAIN, JUNB, KLRB1, KLRD1, KLRF1, KLRG1, KLRK1, LDHB, LEF1, LST1, LTB, LYAR, LYZ, MAF, MAL, MKI67, MNDA, MS4A1, MS4A7, MZB1, NCOR2, NELL2, NKG7, NKTR, NRGN, NUCB2, OGT, PCLAF, PDE3B, PF4, PIK3R1, POLR2J3, PPBP, PRF1, PTGDS, RALGPS2, RCAN3, RGS1, RGS18, RORA, RPS17, RPS3A, RTKN2, S100A12, S100A8, S100A9, SAT1, SERINC5, SESN3, SPON2, STMN1, SYNE2, TCF7, TIGIT, TNFAIP3, TNFRSF4, TRADD, TSC22D1, TUBA1B, TUBB1, TXNDC5, TYMP, TYMS, VCAN
